Paper: PMC12267826
Source: Rummagene, which extracts columns of genes from supplementary tables. Genes are given as human symbols even where the study used another organism, and not in the table's order.

Column: jir-18-9091.nxml-Table_2-Inflammatory_Biomarker
Genes (8): CRP, DCLK3, IL10, IL6, LAMC1, NBEAL2, PLCE1, VEGFA
